Paper: PMC9507968
Gene lists read by software from the paper's tables and supplementary files (Rummagene). Names were converted to human gene symbols, whatever the organism studied; row order is not kept.

Column: 41388_2022_2429_MOESM9_ESM.xlsx-Table_1-GENEID
Caption: global transcriptomic profiling in SUM149PT cells treated with rigosertib or a DMSO control (Fig. **2**)  Supplementary table 2
Genes (1070): A2ML1, ABCA13, ABCG2, ABLIM3, ABR, ACER2, ACOT4, ACP7, ACSBG1, ACSL5, ACSS3, ACTBL2, ACY3, ADA2, ADAM19, ADAM8, ADAMTS1, ADAMTS12, ADAMTS6, ADAMTS9, ADAMTSL3, ADAMTSL5, ADGRB2, ADGRE1, ADGRE5, ADGRF1, ADGRF4, ADGRG5, ADK, ADM, ADPRH, ADPRHL1, ADRA1B, ADRB2, AFAP1L1, AFAP1L2, AGTRAP, AKAP12, AKR1D1, ALDH1A3, ALOX15B, ALOX5AP, ALOXE3, ALPK2, AMPD3, AMZ1, ANK1, ANKRD1, ANKRD33B, ANO1, ANTXR2, ANXA2, ANXA8, ANXA8L1, AOX1, APC2, APLN, APOBEC3A, APOBEC3B, APOBEC3D, APOC1, ARC, AREG, ARFRP1, ARHGAP18, ARHGAP22, ARHGAP30, ARHGDIB, ARHGEF28, ARL14, ARL15, ARL4C, ARNT2, ARPIN, ARSI, ASAP1, ASB5, ASGR1, ASTN1, ATL1, ATOX1, ATP12A, ATP6V0D2, ATP8A2, AXL, B2M, B3GALNT1, B3GNT2, B3GNT7, B4GALNT1, B4GALT4, BARD1, BARX1, BASP1, BATF2, BCAS1, BDKRB1, BEST3, BEX1, BID, BIK, BIRC3, BLOC1S1, BLZF1, BMAL2, BOC, BTBD19, BTG3, C11orf91, C12orf75, C15orf62, C1QTNF1, C1orf226, C1orf74, C20orf141, C3orf52, C4BPB, C5orf46, C6orf15, C9, CA2, CALB1, CALM2, CAMK1G, CAMK2N1, CAMK2N2, CARD10, CARD11, CATSPER1, CAVIN4, CCBE1, CCDC68, CCDC80, CCL20, CCL26, CCM2, CCN1, CCNA2, CCND1, CCNE1, CD177, CD24, CD274, CD40, CD53, CD59, CD7, CD82, CD96, CDCA3, CDCA4, CDH13, CDH16, CDH24, CDH3, CDK15, CDK5R1, CDKL1, CDKN3, CDSN, CEACAM1, CEMIP, CENPK, CEP128, CEP295NL, CEP55, CES3, CFAP20DC, CFAP251, CFAP58, CFAP97D1, CFTR, CGB5, CHST2, CIB3, CIT, CITED2, CKAP2L, CLCF1, CLDN23, CLDN4, CLEC4M, CLIC1, CLTB, CMIP, CNIH2, CNIH3, CNKSR2, CNN3, CNTNAP1, COCH, COL13A1, COL15A1, COL17A1, COL19A1, COL4A2, COL8A1, COMMD4, CORO1A, CORO2B, CORO6, CPA2, CPEB4, CPLX3, CPNE5, CPNE8, CR1, CRABP2, CREB3L1, CRYBG1, CRYM, CSF1R, CSF2, CSPG5, CST6, CTNNAL1, CTSE, CTSS, CTSW, CUBN, CUZD1, CXCL1, CXCL11, CXCL16, CXCL8, CXorf49, CXorf49B, CYB5R2, CYBA, CYGB, CYP11A1, CYP1A1, CYP27C1, CYP2J2, DAB2, DAPK2, DAPP1, DAW1, DCBLD2, DDX60, DDX60L, DENND2C, DEPP1, DGKA, DHDH, DHRS1, DHRS2, DHTKD1, DIAPH3, DIP2C, DISC1, DKK1, DKK3, DLC1, DLX1, DLX2, DMBX1, DMC1, DNAH2, DNAH3, DNAH5, DNMBP, DNMT3B, DSG3, DTNA, DTX3L, DUSP10, DUSP23, DUSP5, DUSP7, DYSF, E2F7, E2F8, EBI3, EBLN1, ECM1, EDN1, EEPD1, EFCAB5, EFEMP1, EFHD2, EHBP1L1, EHF, EIF5A2, ELK3, ELL2, ELOVL2, ENOX1, ENTPD3, EPB41L2, EPHX4, EPPIN, ERAP2, ERICH5, ERVV-2, ESM1, ESR1, ESRRG, ETV7, EVA1B, EXTL1, F2R, F2RL1, F3, FAM167A, FAM171B, FAM25A, FAM25C, FANCI, FAP, FAR2, FARP1, FAT3, FAXDC2, FCRLB, FDPS, FERMT1, FES, FGD2, FGD6, FGF1, FHAD1, FLNB, FLNC, FLRT3, FMO4, FN1, FNDC4, FOCAD, FOLR3, FOSL1, FOXD1, FOXN2, FRMD4A, FRMD5, FRMD6, FRMPD3, FRMPD4, FST, FSTL1, FSTL3, FUT2, FXYD5, FXYD6, FXYD7, FZD8, GADD45A, GADD45B, GALNT18, GAS2L3, GBA1, GBP3, GCA, GCKR, GDA, GDF11, GDPD5, GFPT2, GGT5, GINS3, GIPC1, GJA5, GJC1, GLIS3, GLMP, GLYATL1, GMIP, GNA15, GNG11, GNG4, GPM6B, GPR176, GPR87, GPRC5A, GPRC5B, GPSM3, GRAMD2B, GREM1, GRHL3, GRIN2D, GSDMA, GSG1, GSN, GSTO1, H1-10, H2AC8, H2BC12, H2BC4, H2BC8, HAP1, HAPLN3, HAS2, HAS3, HAUS1, HDAC9, HECW1, HEG1, HEPHL1, HERC6, HES1, HHAT, HIPK2, HIVEP3, HJURP, HLA-B, HLA-F, HMCN1, HMGB3, HPCAL4, HS3ST1, HS6ST3, HSD17B2, HSD3B1, HSD3B7, HSH2D, HSPB1, HTR1D, ICAM1, ICAM4, ID2, IFFO1, IFI27, IFI27L2, IFIH1, IFIT3, IFITM1, IFITM2, IGDCC4, IGF2, IGFBP6, IGFL3, IGFN1, IKBKE, IKZF2, IL10RA, IL15RA, IL17RD, IL1A, IL1B, IL1R2, IL1RAPL1, IL22RA1, IL23A, IL24, IL2RG, IL31RA, IL32, IL36RN, IL37, IL4R, IL7, INAVA, INHBA, INKA1, INPP4B, INSL4, INSYN2B, IQGAP3, IRAG1, IRAK2, IRF6, ITGA1, ITGA2, ITGA2B, ITGA4, ITGAM, ITGAX, ITGB4, ITGB6, ITGBL1, JCAD, JPH2, KATNAL1, KCNH7, KCNK1, KCNK13, KCNMB4, KIAA0930, KIAA1549L, KIAA1755, KIF14, KIF3C, KIFC3, KITLG, KLF17, KLF6, KLHL34, KPNA7, KRT13, KRT14, KRT19, KRT23, KRT31, KRT32, KRT33A, KRT33B, KRT34, KRT37, KRT79, KRT9, KRTAP2-2, KRTAP2-3, KRTAP2-4, LACC1, LAMA2, LAMA3, LAMC2, LANCL3, LAPTM5, LAT2, LCK, LCP1, LETM2, LGALS1, LGALS3BP, LGR6, LHX1, LHX6, LIF, LIMA1, LIPG, LIPH, LMAN1L, LMO2, LOC122455342, LOXL3, LRATD2, LRIG1, LRRC2, LRRC20, LRRC3, LRRC8A, LRRC8C, LRRCC1, LRRK1, LRRN4, LTF, LY96, LYPD5, MACC1, MAFK, MAGI1, MALL, MAOA, MAP3K20, MAP3K7CL, MAP3K8, MAPKAPK3, MARCHF4, MARCKSL1, MARCO, MAST4, MATN3, MATN4, MB21D2, MCAM, MCF2L2, MDFI, MDFIC, MECOM, MEGF6, MEIOSIN, MELK, MELTF, MESP2, MET, MFAP5, MFGE8, MFNG, MGAT5B, MGLL, MICB, MKI67, MMP1, MMP14, MMP19, MMP24, MOB3B, MOXD1, MREG, MROH6, MSANTD3, MT1E, MT1F, MT1M, MT2A, MTFR2, MTMR11, MTSS1, MUC16, MYEOV, MYO10, MYO1B, MYO1E, MYO7B, MYPN, MYRF, MYZAP, N4BP3, NAAA, NAGS, NALCN, NATD1, NAV3, NCF2, NCF4, NDC80, NDRG4, NECAB1, NECAB2, NECTIN4, NEGR1, NES, NEURL1, NEURL1B, NEURL3, NFATC2, NFE2L3, NFKB2, NFKBIZ, NKX1-2, NLRP10, NLRP3, NOS1AP, NOTCH1, NOTCH2NLR, NPM2, NR3C2, NR5A2, NRG1, NRIP3, NRP1, NT5E, NTRK3, NTSR1, NUAK1, NUAK2, NUDT18, NUDT8, NWD2, NXNL2, NYNRIN, OAS3, OASL, OCIAD2, ODAPH, OLFML3, OPTN, OSR2, P4HA3, PAK3, PALM2AKAP2, PANX2, PAPLN, PAPPA, PAPPA2, PAPSS2, PARP4, PAX8, PCBP4, PCDH1, PDCD1LG2, PDE11A, PDE1C, PDE6A, PDGFB, PDGFD, PDLIM2, PDZD4, PDZD7, PEA15, PFKP, PGBD5, PGCKA1, PGF, PGM5, PHEX, PHF19, PHLDA2, PHLDB2, PI16, PI3, PIK3CD, PIK3IP1, PIM1, PITPNC1, PKHD1, PKIA, PKIB, PLA2G2F, PLA2G4C, PLA2G7, PLAAT3, PLAT, PLAU, PLAUR, PLB1, PLCB4, PLCL2, PLD5, PLEK2, PLEKHA7, PLEKHG3, PLEKHG4B, PLEKHN1, PLGRKT, PLK2, PLK3, PLPP3, PLPPR5, PLS3, PMEL, PMFBP1, PNLIPRP3, POGLUT3, POPDC2, PPARD, PPIF, PPP1R14C, PPP1R18, PPP2R3A, PRCD, PRDM1, PRDM16, PRDM8, PREX1, PRG2, PRIM1, PROCR, PROS1, PROSER2, PRR11, PRSS23, PRSS3, PRSS36, PSG2, PSG3, PSG5, PSG6, PSG8, PSG9, PSMB9, PSMC3IP, PSMD2, PSTPIP1, PTAFR, PTHLH, PTK6, PTPRG, PTPRR, PTTG1, PXDN, PYCARD, QPRT, RAB3B, RAB42, RAB43, RAET1G, RAET1L, RAG1, RAI14, RANBP17, RAP2B, RAPGEF3, RAPGEF5, RASGRF1, RBM24, RBP7, RBPMS, RCAN1, RCSD1, RELL1, RELN, REN, RFLNB, RFPL4B, RFTN1, RFX5, RFX8, RGMA, RGS18, RGS4, RGS9, RHBDL2, RHOBTB1, RHOH, RIGI, RND3, RNF125, RNF144B, RNF175, RNF222, RP2, RRM2, RSAD2, RTP3, RUMY1, RUMY3, RUMY4, RUNDC3A, RUSC2, RYR3, S100A10, S1PR3, SAA1, SAA2, SAA2-SAA4, SAA4, SACK1A, SACK1C, SACS, SAMD9, SAMSN1, SBSN, SCARA3, SCD5, SCG5, SCN4B, SCNN1D, SDC1, SDCBP2, SDK1, SDSL, SELPLG, SEMA3A, SEMA3D, SEMA7A, SERPINA1, SERPINB10, SERPINB2, SERPINB7, SERPINE1, SFN, SGK1, SH2B3, SH2D2A, SH2D5, SH3BGRL3, SH3BP1, SH3TC2, SHANK3, SHC3, SHC4, SHISAL2A, SIGLEC9, SIRPA, SIRPB1, SIRPB2, SIRPG, SKA1, SKA2, SKA3, SLAMF9, SLC16A2, SLC22A1, SLC25A30, SLC26A9, SLC2A12, SLC2A5, SLC2A6, SLC31A2, SLC35E4, SLC35F3, SLC37A1, SLC43A3, SLC44A2, SLC44A3, SLC45A3, SLC46A3, SLC4A4, SLC4A8, SLC5A1, SLC66A3, SLC6A17, SLC8A1, SLC8B1, SLC9A9, SLCO3A1, SLIT3, SMAD3, SMAD7, SMAGP, SMIM29, SMIM34, SMPD1, SMPDL3B, SMTN, SMURF2, SMYD3, SNAI2, SNCB, SNTB2, SNX10, SNX24, SOAT1, SOCS3, SORBS1, SOX13, SOX4, SP110, SP140, SP6, SPAG1, SPANXB1, SPANXC, SPATA31H1, SPC25, SPHK1, SPMIP1, SPNS3, SPOCD1, SPOCK1, SPRY2, SPTB, SQOR, SRGAP2, SRPX, SRPX2, SSC4D, SSTR1, ST3GAL6, ST6GALNAC2, ST6GALNAC5, STAP2, STARD13, STAT5A, STC1, STEAP4, STK11, STMN1, STMN3, STPG4, STX11, STYK1, SULT2B1, SUSD1, SUSD4, SVEP1, SYNJ2, SYT1, SYT14, SYT6, SYTL2, SYTL3, TACSTD2, TAFA3, TAGLN3, TAP1, TAP2, TAX1BP3, TBC1D1, TBC1D2, TBXAS1, TDRD9, TEC, TEX48, TFAP2A, TFAP2C, TGFA, TGFBI, TGFBR3, TGM4, THBD, THBS1, THEMIS2, TIAM1, TICAM1, TIMP2, TINF2, TIPE1, TJP2, TK1, TLR1, TLR2, TLR4, TM4SF1, TM4SF19, TMCC3, TMEFF1, TMEM117, TMEM132A, TMEM144, TMEM14A, TMEM150C, TMEM156, TMEM171, TMEM200A, TMEM200B, TMEM239, TMEM265, TMEM51, TMEM71, TMOD1, TMPRSS11E, TNF, TNFAIP1, TNFAIP3, TNFRSF11A, TNFRSF11B, TNFRSF8, TNFSF15, TNIK, TNIP3, TNS4, TPM1, TRHDE, TRIM6, TRIM6-TRIM34, TRIML2, TRNP1, TRPA1, TRPM2, TRPV2, TSPAN15, TSPAN2, TSPAN5, TTC9, TTLL7, TTYH1, TUBA1A, TUBA1B, TUBA1C, TUBB, TUBB2A, TUBB2B, TUBB3, TUBB4A, TXNIP, TYRO3, UBASH3B, UEVLD, UGCG, UPK1B, UPK2, USP2, UTRN, VAV1, VEGFC, VGLL1, VGLL3, VILL, VNN1, VOPP1, VSIG10, VWA1, VWA3B, VWA5A, VWF, WFDC10B, WFDC12, WFDC3, WNT5B, WNT9A, XIRP2, XRCC3, YWHAB, YWHAH, ZBED2, ZEB1, ZFHX3, ZMYND15, ZNF114, ZNF165, ZNF185, ZNF365, ZNF366, ZNF530, ZNF750, ZP4, ZPLD1

Column: 41388_2022_2429_MOESM9_ESM.xlsx-Table_1-SYMBOL
Caption: global transcriptomic profiling in SUM149PT cells treated with rigosertib or a DMSO control (Fig. **2**)  Supplementary table 2
Genes (1073): A2ML1, ABCA13, ABCG2, ABLIM3, ABR, ACER2, ACOT4, ACP7, ACSBG1, ACSL5, ACSS3, ACTBL2, ACY3, ADA2, ADAM19, ADAM8, ADAMTS1, ADAMTS12, ADAMTS6, ADAMTS9, ADAMTSL3, ADAMTSL5, ADGRB2, ADGRE1, ADGRE5, ADGRF1, ADGRF4, ADGRG5, ADK, ADM, ADPRH, ADPRHL1, ADRA1B, ADRB2, AFAP1L1, AFAP1L2, AGTRAP, AKAP12, AKR1D1, ALDH1A3, ALOX15B, ALOX5AP, ALOXE3, ALPK2, AMPD3, AMZ1, ANK1, ANKRD1, ANKRD33B, ANO1, ANTXR2, ANXA2, ANXA8, ANXA8L1, AOX1, APC2, APLN, APOBEC3A, APOBEC3B, APOBEC3D, APOC1, ARC, AREG, ARFRP1, ARHGAP18, ARHGAP22, ARHGAP30, ARHGDIB, ARHGEF28, ARL14, ARL15, ARL4C, ARNT2, ARPIN, ARSI, ASAP1, ASB5, ASGR1, ASTN1, ATL1, ATOX1, ATP12A, ATP6V0D2, ATP8A2, AXL, B2M, B3GALNT1, B3GNT2, B3GNT7, B4GALNT1, B4GALT4, BARD1, BARX1, BASP1, BATF2, BCAS1, BDKRB1, BEST3, BEX1, BID, BIK, BIRC3, BLOC1S1, BLZF1, BMAL2, BOC, BTBD19, BTG3, C11orf91, C12orf75, C15orf62, C1QTNF1, C1orf226, C1orf74, C20orf141, C3orf52, C4BPB, C5orf46, C6orf15, C9, CA2, CALB1, CALM2, CAMK1G, CAMK2N1, CAMK2N2, CARD10, CARD11, CATSPER1, CAVIN4, CCBE1, CCDC68, CCDC80, CCL20, CCL26, CCM2, CCN1, CCNA2, CCND1, CCNE1, CD177, CD24, CD274, CD40, CD53, CD59, CD7, CD82, CD96, CDCA3, CDCA4, CDH13, CDH16, CDH24, CDH3, CDK15, CDK5R1, CDKL1, CDKN3, CDSN, CEACAM1, CEMIP, CENPK, CEP128, CEP295NL, CEP55, CES3, CFAP20DC, CFAP251, CFAP58, CFAP97D1, CFTR, CGB5, CHST2, CIB3, CIT, CITED2, CKAP2L, CLCF1, CLDN23, CLDN4, CLEC4M, CLIC1, CLTB, CMIP, CNIH2, CNIH3, CNKSR2, CNN3, CNTNAP1, COCH, COL13A1, COL15A1, COL17A1, COL19A1, COL4A2, COL8A1, COMMD4, CORO1A, CORO2B, CORO6, CPA2, CPEB4, CPLX3, CPNE5, CPNE8, CR1, CRABP2, CREB3L1, CRYBG1, CRYM, CSF1R, CSF2, CSPG5, CST6, CTNNAL1, CTSE, CTSS, CTSW, CUBN, CUZD1, CXCL1, CXCL11, CXCL16, CXCL8, CXorf49, CXorf49B, CYB5R2, CYBA, CYGB, CYP11A1, CYP1A1, CYP27C1, CYP2J2, DAB2, DAPK2, DAPP1, DAW1, DCBLD2, DDB2, DDX60, DDX60L, DENND2C, DEPP1, DGKA, DHDH, DHRS1, DHRS2, DHTKD1, DIAPH3, DIP2C, DISC1, DKK1, DKK3, DLC1, DLX1, DLX2, DMBX1, DMC1, DNAH2, DNAH3, DNAH5, DNMBP, DNMT3B, DSG3, DTNA, DTX3L, DUSP10, DUSP23, DUSP5, DUSP7, DYSF, E2F7, E2F8, EBI3, EBLN1, ECM1, EDN1, EEPD1, EFCAB5, EFEMP1, EFHD2, EHBP1L1, EHF, EIF5A2, ELK3, ELL2, ELOVL2, ENOX1, ENTPD3, EPB41L2, EPHX4, EPPIN, ERAP2, ERICH5, ERVV-2, ESM1, ESR1, ESRRG, ETV7, EVA1B, EXTL1, F2R, F2RL1, F3, FAM167A, FAM171B, FAM25A, FAM25C, FANCI, FAP, FAR2, FARP1, FAT3, FAXDC2, FCRLB, FDPS, FERMT1, FES, FGD2, FGD6, FGF1, FHAD1, FLNB, FLNC, FLRT3, FMO4, FN1, FNDC4, FOCAD, FOLR3, FOSL1, FOXD1, FOXN2, FRMD4A, FRMD5, FRMD6, FRMPD3, FRMPD4, FST, FSTL1, FSTL3, FUT2, FXYD5, FXYD6, FXYD7, FZD8, GADD45A, GADD45B, GALNT18, GAS2L3, GBA1, GBP3, GCA, GCKR, GDA, GDF11, GDPD5, GFPT2, GGT5, GINS3, GIPC1, GJA5, GJC1, GLIS3, GLMP, GLYATL1, GMIP, GNA15, GNG11, GNG4, GPM6B, GPR176, GPR87, GPRC5A, GPRC5B, GPSM3, GRAMD2B, GREM1, GRHL3, GRIN2D, GSDMA, GSG1, GSN, GSTO1, H1-10, H2AC18, H2AC19, H2AC8, H2BC12, HAP1, HAPLN3, HAS2, HAS3, HAUS1, HDAC9, HECW1, HEG1, HEPHL1, HERC6, HES1, HHAT, HIPK2, HIVEP3, HJURP, HLA-B, HLA-F, HMCN1, HMGB3, HPCAL4, HS3ST1, HS6ST3, HSD17B2, HSD3B1, HSD3B7, HSH2D, HSPB1, HTR1D, ICAM1, ICAM4, ID2, IFFO1, IFI27, IFI27L2, IFIH1, IFIT3, IFITM1, IFITM2, IGDCC4, IGF2, IGFBP6, IGFL3, IGFN1, IKBKE, IKZF2, IL10RA, IL15RA, IL17RD, IL1A, IL1B, IL1R2, IL1RAPL1, IL22RA1, IL23A, IL24, IL2RG, IL31RA, IL32, IL36RN, IL37, IL4R, IL7, INAVA, INHBA, INKA1, INPP4B, INSL4, INSYN2B, IQGAP3, IRAG1, IRAK2, IRF6, ITGA1, ITGA2, ITGA2B, ITGA4, ITGAM, ITGAX, ITGB4, ITGB6, ITGBL1, JCAD, JPH2, KATNAL1, KCNH7, KCNK1, KCNK13, KCNMB4, KIAA0930, KIAA1549L, KIAA1755, KIF14, KIF3C, KIFC3, KITLG, KLF17, KLF6, KLHL34, KPNA7, KRT13, KRT14, KRT19, KRT23, KRT31, KRT32, KRT33A, KRT33B, KRT34, KRT37, KRT79, KRT9, KRTAP2-2, KRTAP2-3, KRTAP2-4, LACC1, LAMA2, LAMA3, LAMC2, LANCL3, LAPTM5, LAT2, LCK, LCP1, LETM2, LGALS1, LGALS3BP, LGR6, LHX1, LHX6, LIF, LIMA1, LINC01897, LIPG, LIPH, LMAN1L, LMO2, LOXL3, LRATD2, LRIG1, LRRC2, LRRC20, LRRC3, LRRC8A, LRRC8C, LRRCC1, LRRK1, LRRN4, LTF, LY96, LYPD5, MACC1, MAFK, MAGI1, MALL, MAOA, MAP3K20, MAP3K7CL, MAP3K8, MAPKAPK3, MARCHF4, MARCKSL1, MARCO, MAST4, MATN3, MATN4, MB21D2, MCF2L2, MDFI, MDFIC, MECOM, MEGF6, MEIOSIN, MELK, MELTF, MESP2, MET, MFAP5, MFGE8, MFNG, MGAT5B, MGLL, MICB, MKI67, MMP1, MMP14, MMP19, MMP24, MOB3B, MOXD1, MREG, MROH6, MSANTD3, MSANTD3-TMEFF1, MT1E, MT1F, MT1M, MT2A, MTFR2, MTMR11, MTSS1, MUC16, MYEOV, MYO10, MYO1B, MYO1E, MYO7B, MYPN, MYRF, MYZAP, N4BP3, NAAA, NAGS, NALCN, NATD1, NAV3, NCF2, NCF4, NDC80, NDRG4, NECAB1, NECAB2, NECTIN4, NEGR1, NES, NEURL1, NEURL1B, NEURL3, NFATC2, NFE2L3, NFKB2, NFKBIZ, NKX1-2, NLRP10, NLRP3, NOS1AP, NOTCH1, NPM2, NR3C2, NR5A2, NRG1, NRIP3, NRP1, NT5E, NTRK3, NTSR1, NUAK1, NUAK2, NUDT18, NUDT8, NWD2, NXNL2, NYNRIN, OAS3, OASL, OCIAD2, ODAPH, OLFML3, OPTN, OSR2, P4HA3, PAK3, PALM2AKAP2, PANX2, PAPLN, PAPPA, PAPPA2, PAPSS2, PARP4, PAX8, PCBP4, PCDH1, PDCD1LG2, PDE11A, PDE1C, PDE6A, PDGFB, PDGFD, PDLIM2, PDZD4, PDZD7, PEA15, PFKP, PGBD5, PGCKA1, PGF, PGM5, PHEX, PHF19, PHLDA2, PHLDB2, PI16, PI3, PIK3CD, PIK3IP1, PIM1, PITPNC1, PKHD1, PKIA, PKIB, PLA2G2F, PLA2G4C, PLA2G7, PLAAT3, PLAT, PLAU, PLAUR, PLB1, PLCB4, PLCL2, PLD5, PLEK2, PLEKHA7, PLEKHG3, PLEKHG4B, PLEKHN1, PLGRKT, PLK2, PLK3, PLPP3, PLPPR5, PLS3, PMEL, PMFBP1, PNLIPRP3, POGLUT3, POPDC2, PPARD, PPIF, PPP1R14C, PPP1R18, PPP2R3A, PRCD, PRDM1, PRDM16, PRDM8, PREX1, PRG2, PRIM1, PROCR, PROS1, PROSER2, PRR11, PRSS23, PRSS3, PRSS36, PSG2, PSG3, PSG5, PSG6, PSG8, PSG9, PSMB9, PSMC3IP, PSMD2, PSTPIP1, PTAFR, PTHLH, PTK6, PTPRG, PTPRR, PTTG1, PXDN, PYCARD, QPRT, RAB3B, RAB42, RAB43, RAET1G, RAET1L, RAG1, RAI14, RANBP17, RAP2B, RAPGEF3, RAPGEF5, RASGRF1, RBM24, RBP7, RBPMS, RCAN1, RCSD1, RELL1, RELN, REN, RFLNA, RFLNB, RFPL4B, RFTN1, RFX5, RFX8, RGMA, RGS18, RGS4, RGS9, RHBDL2, RHOBTB1, RHOH, RIGI, RND3, RNF125, RNF144B, RNF175, RNF222, RP2, RRM2, RSAD2, RTP3, RUMY1, RUMY3, RUMY4, RUNDC3A, RUSC2, RYR3, S100A10, S1PR3, SAA1, SAA2, SAA2-SAA4, SAA4, SACK1A, SACK1C, SACS, SAMD9, SAMSN1, SBSN, SCARA3, SCD5, SCG5, SCN4B, SCNN1D, SDC1, SDCBP2, SDK1, SDSL, SELPLG, SEMA3A, SEMA3D, SEMA7A, SERPINA1, SERPINB10, SERPINB2, SERPINB7, SERPINE1, SFN, SGK1, SH2B3, SH2D2A, SH2D5, SH3BGRL3, SH3BP1, SH3TC2, SHANK3, SHC3, SHC4, SHISAL2A, SIGLEC9, SIRPA, SIRPB1, SIRPB2, SIRPG, SKA1, SKA2, SKA3, SLAMF9, SLC16A2, SLC22A1, SLC25A30, SLC26A9, SLC2A12, SLC2A5, SLC2A6, SLC31A2, SLC35E4, SLC35F3, SLC37A1, SLC43A3, SLC44A2, SLC44A3, SLC45A3, SLC46A3, SLC4A4, SLC4A8, SLC5A1, SLC66A3, SLC6A17, SLC8A1, SLC8B1, SLC9A9, SLCO3A1, SLIT3, SMAD3, SMAD7, SMAGP, SMIM29, SMIM34, SMPD1, SMPDL3B, SMTN, SMURF2, SMYD3, SNAI2, SNCB, SNTB2, SNX10, SNX24, SOAT1, SOCS3, SORBS1, SOX13, SOX4, SP110, SP140, SP6, SPAG1, SPANXB1, SPANXC, SPATA31H1, SPC25, SPHK1, SPMIP1, SPNS3, SPOCD1, SPOCK1, SPRY2, SPTB, SQOR, SRGAP2, SRPX, SRPX2, SSC4D, SSTR1, ST3GAL6, ST6GALNAC2, ST6GALNAC5, STAP2, STARD13, STAT5A, STC1, STEAP4, STK11, STMN1, STMN3, STPG4, STX11, STYK1, SULT2B1, SUSD1, SUSD4, SVEP1, SYNJ2, SYT1, SYT14, SYT6, SYTL2, SYTL3, TACSTD2, TAFA3, TAGLN3, TAP1, TAP2, TAX1BP3, TBC1D1, TBC1D2, TBXAS1, TDRD9, TEC, TEX48, TFAP2A, TFAP2C, TGFA, TGFBI, TGFBR3, TGM4, THBD, THBS1, THEMIS2, TIAM1, TICAM1, TIMP2, TINF2, TIPE1, TJP2, TK1, TLR1, TLR2, TLR4, TM4SF1, TM4SF19, TMCC3, TMEFF1, TMEM117, TMEM132A, TMEM144, TMEM14A, TMEM150C, TMEM156, TMEM171, TMEM200A, TMEM200B, TMEM239, TMEM265, TMEM51, TMEM71, TMOD1, TMPRSS11E, TNF, TNFAIP1, TNFAIP3, TNFRSF11A, TNFRSF11B, TNFRSF8, TNFSF15, TNIK, TNIP3, TNS4, TPM1, TRHDE, TRIM6, TRIM6-TRIM34, TRIML2, TRNP1, TRPA1, TRPM2, TRPV2, TSPAN15, TSPAN2, TSPAN5, TTC9, TTLL7, TTYH1, TUBA1A, TUBA1B, TUBA1C, TUBB, TUBB2A, TUBB2B, TUBB3, TUBB4A, TXNIP, TYRO3, UBASH3B, UBE2T, UEVLD, UGCG, UPK1B, UPK2, USP2, UTRN, VAV1, VEGFC, VGLL1, VGLL3, VILL, VNN1, VOPP1, VSIG10, VWA1, VWA3B, VWA5A, VWF, WFDC10B, WFDC12, WFDC3, WNT5B, WNT9A, XIRP2, XRCC3, YWHAB, YWHAH, ZAP70, ZBED2, ZEB1, ZFHX3, ZMYND15, ZNF114, ZNF165, ZNF185, ZNF365, ZNF366, ZNF530, ZNF750, ZP4, ZPLD1
